Paper: PMC10810793
Source: Rummagene, which extracts columns of genes from supplementary tables. Genes are given as human symbols even where the study used another organism, and not in the table's order.

Column: 41598_2024_52311_MOESM4_ESM.xlsx-STable_2_SC_cluster_markers-gene
Genes (1293): ATP6V0A2 CELF2 NAMPT ICAM4 CITED4 DNAJB6 MGST3 CD1D P2RX1 NFKB1 MAP3K14 SUMO2 A2M PIF1 LRPAP1 MGLL RSF1 VRK1 MLLT11 CLEC10A PTPN7 SLC2A3 CKAP5 LGALS9 GLRX BNIP3L ERICH1 RNASET2 EFHD2 CD1E NCF2 CDC42EP3 CENPU CDA TK1 FOXM1 GPR84 MPG PYGL MARCKS BRCA1 LUZP1 TPM1 DNAJC9 TMEM170B IL18 CENPA FABP3 SIVA1 BCL2A1 EGR1 GPR160 ID2 CBX5 CYP27A1 APOC2 UBE2I PPARG ARHGAP11A CD68 FOLR3 PA2G4 TFG ARL6IP1 TIMP2 ATOX1 ITM2B CITED2 GTF2A2 CYRIA NABP1 SNRPN RUNX1 HSD17B4 NUSAP1 SLC29A1 KCNE3 SNAP23 DRAP1 CCND2 TGOLN2 H2AZ2 SLC43A2 LAD1 SNRNP25 CTSA ABHD5 SKA2 GPCPD1 HMGB2 KRCC1 CD33 CDKN1C ITM2C PLA2G7 UBL3 LSM5 SNN HCK LRRC75A PILRA TP53I11 RMDN3 SCARB2 TREML1 RPS11 SOD2 APOE NOPCHAP1 RNF19B MXD1 LBR METRNL AXIN2 ATP6V0D1 KIF4A SFPQ CXCL8 HLA-A RHEX PEF1 FOS LMO4 LAT SDS RPS4X RPL18 SMIM14 PBX1 SNX10 SPP1 INKA1 SYK WIPI1 MAGED2 CERS6 FCGR3A POLR3GL CFD CD300LF CREG1 RAP2B PNRC1 NUDT1 CD83 NFKB2 FLNA NUCLEOLIN TUBB4B NPC2 ACOT13 CYTL1 SLC40A1 RAB33A RPL34 CTSS GCA RIPOR2 MAP3K1 FEN1 PLAUR SNRPG VGLL4 RAB9A TCF4 GLO1 BEX4 ARID3A SPN OCIAD2 CLEC11A C5AR1 MGST1 APMAP PACS1 GPR183 SRSF5 KLHL6 FXR1 GPR35 ANXA6 TKT NIBAN1 AXL THBS1 DHRS7 CLIC1 NQO2 USO1 DDIT4L MYO1G PTPN1 RPL10 MSL1 ISG15 DNASE2 IL1B ARL6IP5 MRPL52 CYTH1 MEGF9 AKAP13 CKAP4 GMPR SVIL PLD4 NMT2 TGFBR2 ARL5A KDM2B FCGBP ZDHHC3 FDPS FCN1 CHST2 NDC80 FBP1 SCPEP1 TMPO PRDX1 RAD51AP1 RFLNB CD84 TRPS1 NAV1 DCAF6 CD164 S100A4 EVL NUPR1 MS4A4A C12orf76 NFATC3 UHRF1 HMSD NCF4 GRSF1 NT5C3A ALDH2 GINS2 SMARCA2 CCS COL6A1 PTGIR CDC42SE2 BRI3 COTL1 REPIN1 MIS18BP1 SIL1 TLR2 CENPE GLA PTK2B TFPI CEBPE RAB27A CENPF BBLN JAML TPX2 LPIN1 SREK1IP1 PPP2R5A C1QB STMP1 CYBRD1 BTG2 HSPB1 SPIB CDKN3 CXXC5 HNRNPD MS4A7 HOXB6 PLBD1 GAPDH GRINA IFI6 DSC2 SMIM24 ADAM12 IL2RG CHST7 CDCA3 TNFAIP2 SAT1 RAB8B GLS HMGCS1 LILRA2 IDO1 N4BP2 TPSB2 NUCKS1 CLPTM1 GBP4 MT-ND1 CES1 KIF11 SKI S100B ZMYND8 HSP90AB1 CCNF PRMT1 DDX5 STXBP2 ATAD2 TNFAIP3 GNPDA1 TSPAN33 RASGRP2 KRABD5 HINT1 ESCO2 ANXA2 NR1H3 APLP2 CPA3 MSRA PPP1R10 TRIP10 HP SMYD3 PLAC8 STK4 LY86 CD44 HTRA1 PKIB HLA-DQA1 HNRNPA0 EIF3E NADK LIPA PNISR LGALS2 TBC1D9 ABTB1 LYSET RAB42 CYB5A CENPW A4GALT EGR3 ARHGAP15 DYNLRB1 RBM39 FCER1A TMEM176B MRPL42 TXNIP SEMA7A CYP1B1 GAMT PCNA LHFPL2 HNRNPA2B1 LDHA CHST12 HLA-DPA1 HNRNPAB CDK1 TRPM4 CD36 MACROH2A2 FAM107B MEIS2 LIF LAPTM4B PHLDA3 INSIG1 CXCL1 AGPAT2 CD74 NCEH1 CDCA8 ASMTL IFRD1 FLOT1 CKAP2 PDLIM5 HEXB GMNN CTSW NUB1 PPA1 OAT ANXA7 ADTRP UBE2T SVOPL MT-ND6 NT5DC2 RAB11A BHLHE40 PTGS1 MYO1F LSM2 TMEM138 TPST2 CCNB2 JUN C12orf57 H3-3A NCCRP1 NMRK1 ELL2 H4C3 SIGLEC14 CST3 MTHFS DOCK11 PCOLCE2 MRPS6 HMGB1 RNF7 CSF3R KYNU EGFL7 CLSPN ZNF770 PLAT EPM2AIP1 MSI2 JUNB SARAF PRSS57 GPR157 SNX20 PIGR GPI GPSM3 ISCU SHCBP1 TRIB2 NSUN5 ORC6 ACSL4 UBXN1 SYNGR2 COX7A2L TCEAL8 QPCT ARL17A CXCR4 ALAS1 TMEM176A CRIP1 HMOX1 RRM1 CTBS NUP214 DUSP5 BIRC3 RANBP1 C1QA ASAH1 PPP1R35 FPR2 KIF22 TNFAIP8 SSTR2 SDF2L1 GPX4 ZFP36L1 TMEM97 FNDC3A CYB561A3 MYB TFRC UBASH3B PDXK KBTBD11 RASSF4 P2RY8 DAZAP2 EPSTI1 VSIR PRTN3 CTSL ENO1 BIRC5 RNASE3 GATA2 CPVL MCEMP1 CD14 NARF TNFRSF14 POGLUT1 GPD1 LIMD2 BPI DNMT1 LYPD3 IKZF2 LTC4S REL ZBTB16 RILPL2 SMCHD1 SEC61B MCM5 GATA1 SLCO4C1 ARHGAP22 SRPK1 GLUL RPA3 CEBPD DPYSL2 GRK6 ID1 CD81 SNRPD1 CFP TAP1 IRF1 REST OLFML3 PTMS RNASE2 CIRBP HLA-DRB1 LRRK1 ZFP36 LSM6 CAMLG ETV3 PHLDA1 SOCS1 IL33R NDRG2 GPNMB PALLD FAM43A F11R MIF LAMP1 LPL ZNF281 KDM5B CCNB1 EID1 KIF20B SVIP THYN1 BUB3 NME4 GABARAPL2 CALM3 TROAP CD101 RPL5 FOSB ALDH1A1 BUB1 VAMP2 CCNG1 BASP1 DOK2 PHF19 PPIC TIMP3 RAB13 MICU1 MXD3 RALA ANP32B MRC1 TSC22D1 HLA-DQA2 TMEM106C DGAT2 LNPEP ARL4C CEP135 SLC45A3 FOXP1 ITGA2B WSB1 RNPS1 CCDC88A ANXA3 PSTPIP1 YBX3 SERPINA1 IER5L TNIK HNRNPA1 CCNL1 VPS28 SEL1L IL32 DBN1 MCL1 DCSTAMP KIF14 SGK1 ATP1B1 USP11 GAPT ACSM3 MYL6 GGCT SH3BGRL3 VOPP1 JAK1 CTSD TAGLN2 DUT ADAM19 CORO2A TENT5A HMMR TACSTD2 MKI67 CARHSP1 OLFM4 LMNB1 NUF2 MNDA HLX RBMS2 FTL HSPD1 MAFB GYPC LSP1 ARHGAP18 KIF2A SELPLG CFLAR LYST GAA MYH9 EVI2B RGCC IDH2 TLE4 DEK EGR2 FAM217B CAT IL4I1 P2RY13 N4BP2L1 PTMA KNSTRN IL7R IRF2BP2 CSF2RB C19orf38 CEP350 RBP7 ZFAND5 CDKN1A BUB1B KIFC1 NRIP1 MARCKSL1 SDC2 GM2A TUBA4A RRAGD AZU1 HMGB3 FBXL5 BCAP31 NHERF1 SLC24A4 SERPINB1 TAF1D TCF19 SMC1A STARD7 RPL22L1 KLF6 HSD17B11 MSL3 RDX NME1 RACK1 CCL22 NR4A3 RPAIN ACTB RELB SMS ACAP2 PCMTD1 CYFIP2 ADD3 VCL IFITM2 CCNI NAA25 LIN7A TECR S100A11 EEF1A1 ACTN4 ATP6V1F PLAGL1 ARID4B RACGAP1 AQP9 ALYREF TRPV2 LAMP3 MAL CAMK1 S100A8 CTTNBP2 SPINT2 TYMS PRDM1 BCL3 RAB37 TLE5 VEGFB LGMN PPM1K TUBB6 MS4A3 MAST4 NPL ORAI2 DPP7 CKB YPEL3 LTA4H SERPINB10 SNX18 RAC2 DENND10 HSD17B14 MCM7 CPNE2 PTPN12 SULT1A1 CDK6 GRK3 NCAPD2 H1-10 RNASE6 UPF3A VSIG4 RAD21 CKLF MAPK14 DDX17 EEF2 NRBF2 LAGE3 ACP5 SLC18A2 OLR1 PMP22 NASP BTG1 AURKA H1-2 MS4A6A C5orf15 ARID5B PPP1R14B C1orf162 SNX5 PEPD SET NFAM1 CLEC5A CCDC88B CCDC71L CD37 TLCD2 SMCO4 LACC1 TBPL1 GCHFR TMSB10 RETN CCR7 CREBRF LGALS3 MRAS ACTN1 SUPT16H S100P CTR9 CAPG CENPK H6PD ILF2 LRRK2 ZFP36L2 CPM CCT7 THEMIS2 NUDT4 HLA-C ZNRF1 RBMX RHOC SNRPB AURKB CCNA2 CPEB4 TM4SF19 HMGN2 CUX1 SLC5A3 RHOH CD46 ADAM28 MAD2L1 PIAS1 NRP2 UGCG SLC7A11 MYBL2 NAP1L1 H2AZ1 TALDO1 HLA-DMA IRF4 EVA1B FDX1 UBB RASSF2 CNN2 RGS16 ZBED11 CD9 NINJ1 PADI2 SORL1 GRN EBPL MPO DSG2 SLC7A7 EIF4A2 JUP HELLS SLC71A2 CX3CR1 HLA-B LTB4R DCTPP1 PDE3B MCM6 AP2M1 BCL11A MEF2C PRKDC TXN ARHGAP6 ARHGAP24 SAMSN1 TACC3 SLCO5A1 ANTXR2 SPTBN1 AHNAK MAP3K13 AOC1 SQOR TOMM40 NCAPG CSTA RPL7A ABHD2 FLOT2 SSR2 CEBPA ASGR2 RHOBTB3 CRLF2 UPP1 CYTIP HLA-DMB BST1 DMXL2 SLBP RFTN1 SSRP1 MTURN CIITA TUBA1C ANXA11 CNRIP1 SAPCD2 CDK2AP1 GYG1 HOXB3 C1QBP C21orf58 HIPK2 CTSH HBEGF GNAS MCRIP2 PLEKHO1 NFKBIZ EMP3 FCGR2A CD207 CDC25B GPX3 KCNK6 SLPI TREM2 PNN ALCAM CCDC85B ELOC JPT1 NUCB2 ORAI3 HPGDS PMAIP1 ITGB7 FSCN1 IER5 ARID1B SMIM3 MPST PFKL ORM1 SPG11 TYMP TPI1 CERT1 PEA15 SYF2 LDHB CD86 NLRP1 TRADD TUT4 PAICS DBI MFSD12 RRM2 PGD TERF2IP PARP1 BABAM2 MGAT4A ASAP1 CLU HIVEP1 PTP4A2 EIF1AY ENTPD1 SLC15A3 WIPF1 CLEC7A IL15 S100A9 MBOAT7 FDFT1 KIF2C TFDP2 TUBA1B TSPO CYP4F3 UBE2R2 RNF149 HLA-DQB1 ENSA RNF145 FHL3 PRDX5 UBC HEXA TIFAB TLR4 FADS1 BOD1L1 DEPDC1 DHFR PRSS8 PSIP1 CALU CTNNBL1 PRAM1 SRM DUSP6 RTN3 STMN1 TIMP1 EMB ACTG1 CTSZ KIF23 LRG1 COL6A2 ATP2B1 MZT2B NTRK1 HLA-DPB1 PADI4 FUCA1 HSP90AA1 STAT3 ACTR3 HP1BP3 EBI3 FRAT2 SELENOK SLC25A37 GADD45A BEX3 EIF1B EIF2AK1 UBE2C DLGAP5 UBE2S AKR1B1 LEO1 LY75 BACE2 RFC4 PSAP PLK1 S100A13 FAM20C SKP1 LAIR1 B4GALT5 TGM2 OSTF1 WNT5B NFE2 NFKBIA TREM1 SMC4 KIF20A HLA-E VAPA ALOX5 BCL2L11 HJURP GSN GABARAP SWAP70 POLD2 GLIPR2 PTBP3 RPL14 HERPUD1 GGH MSRB1 LST1 BAZ2B HLA-DRA ZWINT FGR SMIM1 MCM3 SLC38A6 RPL24 DUSP2 CDC20 CARD16 TMEM50A ARHGEF6 TRAFD1 SGO2 RGS1 ZBTB20 CCL2 ASGR1 RPL36AL SOX4 TUBB THUMPD1 VIM C1QC FCGR3B ROGDI OTOA POLR1F CISH SUB1 NOP10 P2RY10 TRIOBP ACAT2 NET1 FTH1 PHACTR2 NBEAL2 YPEL5 ISYNA1 TUBA1A FNBP1 ZNF428 LSM4 TOP2A PSME1 TVP23A HLA-DOA PSMC4 HMGA1 ACY3 GLMP APOC1 CD82 C12orf75 S100A6 ANLN NEK2 DDAH2 IFI30 CKS2 LYZ PPDPF ARL4A DAB2 RSRP1 RPS27L SMC2 TSC22D4 SOCS3 GADD45B PRC1 TBC1D4 CENPN TRIM24 GABRE RAN ATXN10 PTTG1 TESPA1 CADM1 CKS1B NMB B2M ARHGAP10 PRKCB BTK ZNF267 LAPTM4A N4BP2L2 ADAR IDS CREB3L2 SRSF4 ARGLU1 SLCO3A1 STXBP6 KPNA2 AMDHD2 PSD3 DUSP1 FAM111A GPBP1 JUND DTYMK PRR11 MMP9 BAMBI RAP1B PNPLA2 UBE2E3 PPM1G GTSE1 ZDHHC18 ANXA1 PSME2 CD1B EIF5A PABPN1 CNTRL CD63 SLC44A1 HOMER2 CEBPB HOXB2 UBE2L6 PIM1 ASPM SHISAL2A CDCA2 SIGLEC10 PRDX2 CEP55 MIDN ICAM3 FPR1 UBE2M CSF2RA CD52 IRS2 DAPP1 ABHD12 SRGN PDCD4 IER3 KIT PLEK CHI3L1 PLD3 GSTP1 SPAG5 NAA10 PSMB9 CKAP2L GSTO1 MCM4 RNF115 VWA5A RPL36A RUNX3 CCPG1 CSTB CD1C POLR1D TPSAB1 PLIN2 KIAA0513 LY96 NLK MPP1 LRRFIP2 CHD3 IL1RN PSMD8 PCLAF SLC11A1 HOXB4 IL13RA1 HSD3B7 CXCL16 TMEM14C CENPM BPTF G6PD VAT1 TMCC3 FBLN2 CDT1 UNC13D SDCBP TNFRSF11B ABCC4 FGL2 ATXN1 MRPL16 LYL1 PECAM1 ITM2A SEC62 KNL1 HSPE1 SPARC STXBP5 H3-3B IER2 CAPN1 FABP5 ELF1 CBFA2T3 CSF1R H2AX STING1 GPSM2 FUT8 SLA GATAD1 NSD2 PPP1R15A SIGIRR DDX39A CEACAM1 MREG ANP32E SQSTM1 COXFA4L3 CD40 DDIT4 CTSB FXYD5 R3HDM4 TRAF1 CCND1 SINHCAF

Column: 41598_2024_52311_MOESM6_ESM.xlsx-STable9_SC_LXR_DEGs-gene
Genes (475): ELK4 ATP10A GALNS SVIL GPD1L CXXC5 TMEM156 CMSS1 MAP3K20 GPR35 CD300A FABP3 ACOT7 RDH11 APEX2 LILRB2 ACOT1 MYBPH ST3GAL5 JUNB NR4A2 LILRB1 CXCL1 TSPAN4 PCGF2 ATP5ME HMOX1 SUCNR1 HES1 SCIMP NDUFAF1 VEGFA AUH PIK3R3 FHIP1B CLEC12A CEBPE MNDA FGL2 ADAM12 PLA2G15 SPN JAKMIP2 ADRB2 EBLN2 SIGLEC11 TMT1A FLYWCH1 DIPK1B NOS1AP UTRN ABCG1 SERPINB9 NEDD4L PPP1R9A CXCL2 ULK1 SLC12A7 G0S2 SLC25A35 ATP9A LONRF1 WWC2 COL9A3 RGS1 DAG1 SYT2 CASP10 SLIT3 CKAP4 IL2RG FN1 HSPG2 RCC1 CELA1 NME1 GIMAP8 SPON2 AHNAK IL4I1 RBKS SCARB1 CDA METTL9 SLC45A3 S100A12 LIMA1 FZD1 MIS18BP1 TMCO6 ADGRG1 CXCR4 CPNE2 ZWILCH CCL4 CD6 GADD45B PADI4 YPEL3 ADAMDEC1 OLFM2 ADAM19 TIFAB SRGAP1 NDUFB1 ENPP2 KCNMA1 ACACA ME1 ANXA3 KIF3A DGAT2 NOC4L ZNF804A MFSD6 ZRANB1 LILRA2 AGRP FCMR PPP1R16A FAM20C PIK3IP1 KIAA0513 PPARD PKIB MGLL CD207 ASB2 S100P ARG1 SYT17 PRELID3B CD300E ITLN1 TNFAIP3 LPAR5 ANKRD55 PAQR8 PDE4B MFGE8 GPRC5C HAMP HPSE CD55 SLCO4C1 SFXN4 VWF MSANTD3 CNFN TIMP3 THBD MRC1 PLIN2 PTPN7 ASGR2 CYP4F3 P3H2 ACSL3 TNFSF9 MREG PALLD CYP27A1 CHRM3 PYGL INSIG1 BCL2A1 MCEMP1 GPR183 TBL2 IL1A CYTL1 PIPOX SCARF1 APOC2 MYLIP TLR4 SLC7A11 LSS CYSLTR1 TUBA4A GPR18 NUP214 EDNRA TUBA1A C16orf54 FOLR3 DNASE2 CPT1A PRR15 SPRY2 DZIP1L AP2B1 IRF1 PRDM1 PRKACB PHF3 ITGA6 TNNI2 ADGRE3 LPCAT3 ATF5 SOCS1 MID1IP1 RFLNB POU2F2 BLNK GSN GPNMB ACSM3 SPRY1 NFE2 FAM89A FADS2 SNN TREM1 ABCB8 IL7R ACVRL1 SREBF1 H2AC6 MPRIP ARHGEF10L DHRS3 SLC16A10 STX11 PLPP3 MTNAP1 ABCD1 DYSF KIF3C KLF2 ELOVL6 GPR85 TNFSF14 PGA5 ANKRD22 SPAG1 GALNT12 HP KPTN FPR2 BRWD3 HMGCL GALM CRISPLD2 SLC1A3 IQSEC1 NBEAL2 CAMKK1 SEL1L3 CKB ACSL4 SLAMF8 CORO7 COQ6 MCU MYBBP1A LPL CD82 FBXO6 CHST2 PLPPR3 FCGR3B CDCA7L VPS37B TMEM140 SOBP ABTB1 QPCT KLF4 ACSS2 ACSL1 UGCG CYFIP2 ARAP2 LTB CLEC19A PRKCH ORAI3 UQCC5 PTK2 CTDSPL STARD4 JUN LIN7A COQ2 PKIG S100A8 RHOBTB3 EMP1 NUPR1 CCDC125 KLF7 FLVCR2 KLHDC8B TNFRSF21 P2RY8 TTPAL RAB33B PPP2R5A RGS16 KCNE3 CLYBL CYRIA SPP1 RAB20 TTLL3 IL21R BATF3 PGM2L1 ARL4C TNF APOE NEDD9 FBXO32 FADS1 MITF EPN1 RNF145 C1QB DUSP4 CARD14 HMSD FOSL2 TRANK1 CYP1B1 WNT5B SLPI NEU3 SLC46A1 MAL GPR82 PLTP ENC1 TP53INP1 PRR5L PILRB PYCR1 RGCC TMCC3 CST7 FNDC3B STAG3 ATP1B1 TAMALIN PTGS2 KCNE1 THBS1 FRY ATF3 NAA40 RAB7B CDH1 LILRB4 OLIG1 TMEM135 SH3PXD2B NFKBIZ RBP7 PLPPR2 NLRC5 HIVEP3 CXCL16 VPS33B PPFIBP2 TUBB2A LRG1 ATP8B1 ATOSA DRC12 SNAI1 DUSP2 SLC29A3 CD244 ZFP36 SDC3 ABCA1 SYNJ2 CXCR2 AQP9 CLDN1 ATP11C S100A9 NR1H3 P2RY13 RUNX3 PDLIM1 PMAIP1 S100B TP53INP2 VWA5A CLMN LDLR TRAF3 PCIF1 FARSB MELTF GSTCD ORM1 FOSB SAAL1 NEMP1 IFRD1 IRAK2 NR2F6 IL18BP NFS1 PLD1 CENPV NCAM1 NDUFA3 TGM2 SMPDL3B RAB3D VNN2 CD1C CUL9 ABCC6 FOXO3 ACP2 AEN OLFM4 EEPD1 FAAH TMEM37 SMPDL3A BMI1 DHCR7 NFKB2 SLAMF7 RARA TRPV4 DAPK2 ADGRG5 PRTN3 IL1RN KCNN4 IFIT3 TPCN1 AMER1 FGFR1OP2 CLEC4A LPIN1 CD1D ENHO APOC1 SCD FLNB TICAM1 PKD2L1 MB B3GALNT1 SERPINB10 PNPLA3 KBTBD6 TKT RASAL1 FANCA PTGER2 C19orf81 RAB3IL1 FASN ID1 PPARG GLUL KCNK17 CEACAM1 BLVRA C4orf33 IL6ST CCL3L1 ORM2 ZBTB20 ARRDC3 IRS2

Column: 41598_2024_52311_MOESM8_ESM.xlsx-STable11_Bulk_DEG_Sort_SC-Gene
Genes (783): LSS ABCG1 ANKRD22 SLC49A3 ACSL3 TP53INP2 CTSV ARRDC3 PDE1B FXYD2 CCDC138 SLC25A35 FCGR2B NIPSNAP3B GLB1L2 DIRAS1 KIF11 PHLDA2 HES2 QPCT CAVIN3 LPCAT3 PRELID2 TMCC3 SLC39A14 WNT5B ME3 TP53INP1 FANCB STARD4 TRMT9B DHFR RAD54L GNA11 PLPP3 CDC6 RGL3 VEGFA FKBP7 OR13A1 PTGDS TMED7-TICAM2 FN1 ECH1 FHAD1 IGFBP4 FOXO3 IGFL3 RDM1 CHRNA6 HHIPL1 CASTOR1 APOC4 SLC38A5 MELTF PAICS SPC24 GPD1 MAP3K7CL CENPU UHRF1 SKA3 CLEC12A SLC29A3 PPFIBP2 KCP TMEM37 MRAS GINS1 DBN1 SMPDL3A CCDC78 RDH11 SERPINE2 MND1 TMEM273 NUPR1 MELK RAD51AP1 MISO1 PDLIM1 ARHGAP11A DAPK2 ABCA7 GPRC5C ABCD1 SMARCD3 CYTL1 ATP10A TDO2 SLC44A3 CUEDC1 ATP8B1 PRRT3 DMC1 SACK1D MCTP2 H2AC6 CDC45 EXT1 TREM1 PRTN3 ADAT2 CTDSPL NATD1 SEMA6C H1-2 CXCL16 SLC22A1 SPOCD1 SOCS2 AP1M2 MRO NDC1 ORAI3 INPP5J TNFRSF9 FAM156B HFE GPRC5B RASGRP2 NMNAT3 TMEM255A IL10 IL21R FCRL4 NOL3 APOE MMP19 CENPM ZWINT SNORC FLACC1 MAGI1 GCOM1 NPC1 ZSCAN31 E2F1 JAKMIP2 SLCO4C1 ADAM12 DONSON ANP32E BLVRA JUP CENPI ALDH4A1 MME DTL NR1H3 COL24A1 TCF7 SEMA6B TNFSF9 KIF15 NRP2 GPR18 PHGDH CENPK RUMY2 F3 MPEG1 AGPAT4 CDK1 CD1A TNS1 POLE2 CEACAM1 SAT1 SFXN2 LRP5 MMP7 PTPRU CCDC34 GDF15 MRC1 TMEM237 ACACA KIF18B SERPINB9 S100A9 CBS TAF4B MREG OAF ALDH1A2 COXFA4L3 ZNF436 NUDT7 TRIP13 FRY TENT5B NUAK2 PTX3 TEAD4 ISG20 ATAD5 CSPG4 SPON2 HES6 TIMP3 ACSM3 TK1 RARA CHDH FANCI YPEL2 LILRB4 HIVEP3 RPP40 AZU1 HMSD FASN HP SLC25A20 SLC12A3 POU2F2 METTL27 CENPV IQCN CPT1A BIRC7 CCL4 ARHGEF16 SDC3 SPIB MYBL1 CYP2D6 ZRANB1 BMAL2 CMSS1 NCAPG APEX2 PSAT1 CARD14 RAD51 SLC35D4 SLC45A3 FOXO1 RTTN ME1 TIE1 ABCA1 MSMO1 SLC16A7 PNPLA3 RNF128 STX1A UBE2T RUFY4 C3orf62 H2BC21 FGL1 AK7 LPIN1 NECTIN4 PLIN2 SLIT3 SLC26A11 LYNX1 BLM NPTXR LIMA1 PRKACB DRC9 PCLAF PCDH12 VWCE SLC6A8 NPIPA7 LMNTD2 ABCG2 SPIRE2 SCD PCBP3 PRR15 PANX2 DIPK1B CDCA7L IL7R SLPI RAI14 PLTP ABTB1 TONSL MICU1 WDHD1 LRRC4 RFC3 PCYT2 LILRA1 TTK DNAJC5B DYNC2I2 TSPAN4 FSCN1 CLMN SPATA25 LTF LRRC24 RUMY3 AUNIP HK3 MT-ND6 RAVER2 CDCA5 ADRB1 C1orf56 CDH1 TJP2 LAMB2 FABP6 SLC25A34 KIF3C SLC44A2 CORO2A GUCY1B1 MPRIP SPC25 SHCBP1 SCARB1 P2RX5 CEBPD EPS8L2 GINS2 FBXL2 FDXACB1 CEACAM3 SLC2A5 CACNB1 CEACAM6 MYO7B PKIG PPARG ITGA6 TIFAB CEBPE LRRC75B MCM4 BATF2 PHKA1 BRME1 SERPING1 BRIP1 SKA1 NES GALNT8 FABP3 MITF BRCA1 GPCPD1 TCF19 RYR1 ZWILCH CXCL2 ESCO2 SYT17 SLC35E4 ADM A4GALT CLDN9 SEMA3A GLUL CLSPN GPR146 CENPH IL1R1 ZBTB20 RNF212 DAG1 PGLYRP1 FADS2 DGKI MMP12 TMC7 SLC25A15 SERPINB10 MYBL2 ACTA2 UCHL1 MYEOV CLCN6 IFITM10 E2F8 LDLR NOTCH3 CD24 MEGF6 SELL DSCC1 ZNF485 ADGRL1 SLC29A2 DAGLA TKT EHF PLAAT3 PLPPR2 ITGB3BP NEK2 HELLS C15orf62 TTC7A KCNMB4 TMEM156 MEIKIN ZNF724 GABBR1 TACC2 TMEM191B TCEA2 TIPIN PGA4 CORO7 MMP8 ATOSA ENPP2 ASB2 RGS4 TEDC2 CCL3L3 FARSB FEN1 TNFRSF21 NME1 USP2 CCL22 KRT79 DZIP1L GALNS CD14 DYSF MMP13 FLNB ZNF367 HSPG2 CD244 APOBEC3F KIF17 ADAMDEC1 BUB1B P3H2 RECQL4 TNC TBC1D17 PDCD1LG2 MCEMP1 PIK3R3 CTSF ASPHD1 SERPINE1 MYO15A RUMY4 GADD45G SYT2 PPARD CA11 DUSP4 BATF FBXO32 ATP9A ZNF20 PMAIP1 RAB3IL1 SIGLEC1 FAM20C CETP POPDC3 PLEKHA7 CRABP2 LGALS12 ORM2 GINS4 AZIN2 ADHFE1 COL23A1 CDC42EP4 BCL7A SIGLEC15 TUBA1A E2F2 MYO1B IQSEC1 CFP CLDN1 CD300A GDA ITGA3 ARL4C ABTB2 HMOX1 NEDD9 CHAC2 POLR3G MYBPH PDK4 ACP2 YPEL3 GATD3 KIFC1 ELOVL6 STON2 G0S2 CHST13 NR4A3 SECTM1 CHAF1B DYNC2H1 NDST3 CABP4 CFD FGFR4 PLPPR3 PGA3 TFPI COL9A3 PKMYT1 LONRF1 TSPAN5 PTPN21 RAB33A LILRB2 MCM2 MB FAHD2B SGO1 HBEGF CCNE2 GPBAR1 SLC47A1 PYCR1 CNN3 CTSL KITLG NLRP1 LRG1 SLC23A2 ACSS2 GALM ACOT1 CPNE2 FADS1 MID1IP1 ADA CHAF1A C1orf54 CR1 ATF3 PIWIL4 C1orf226 HAMP CIP2A GPR82 GNPNAT1 BANK1 PAQR8 XRCC2 CAMP RRM2 ITLN1 PLAUR PLA2G15 APOC1 PLA2G4C METTL9 RPGRIP1 KCNQ5 HPGD SLC50A1 LACC1 TRIM58 RGS1 PDSS1 EBI3 VMO1 UTRN TNNI2 CYP1B1 RIBC2 PRXL2A TUBB3 DHCR7 LMTK1 TSKU ENOX1 PDGFA STAT4 ZNRF3 CCDC150 TPCN1 CXCL1 PTGIR OLIG1 CDCA2 DDAH2 TTPAL JUN GBP2 CALCOCO1 GAL SUV39H2 KLHDC8B GCAT CASP10 ADAM19 DPP4 IL4I1 KLHL23 FABP4 RRM1 NR2F6 CACNA2D3 LILRA2 H2BC5 SCG5 DAB2IP ROM1 TMCO6 SYNJ2BP-COX16 FXYD6 DEPDC1B RAB3D LMCD1 CCR7 FNDC3B CRYBB1 CDCA7 POLQ PDE4B OPTN FLVCR2 SPRY1 NEURL2 ARHGEF39 EXO1 CHRNA5 ORM1 EDNRA CHEK1 HPDL DNASE2 PTK2 CHTF18 SHISA4 MCM8 CAMKK1 COQ3 MYLIP ADGRG3 PCSK6 MFGE8 EVA1B EPN1 CDT1 PPFIA4 CD82 PIK3IP1 CDC25A EPOP ABLIM1 MS4A14 KLF1 PGM2L1 ACSL4 B3GNT6 H3C10 LRP11 CENPP RNF145 EPB41L1 TRAF3 EPOR GMPR TICRR CD226 NOS1AP RAB20 MAL MGLL TTC21A CD52 WDR76 CD207 CXCR4 SERPINI1 FFAR2 EME1 KLK4 ORC1 LIPG ACVRL1 GSDMA ERCC6L ICAM5 TMEM140 ZNF804A MCM6 OIP5 DCSTAMP TMEM135 RAD54B FGFR1 KCNE1 KIF18A PGA5 MVD SIGLEC12 PVRIG SLC16A10 VWF TRIM73 ACADVL LRRC36 SPARC PKD2L1 P2RY8 PRIM1 WWC1 CDH23 TRIM47 EVPLL H3C6 TYMS SH3BP5 ZNF239 ADGRG6 LIF EEPD1 THBD MCU RILPL1 PSMC3IP WHRN ATG9B PELI3 SPNS2 MCM10 DDIAS EGR1 EPS8L3 IRAK2 GPR85 PDLIM4 TSC22D3 PBK APOC2 ENC1 SLC1A3 BGLAP THNSL2 INSIG1 RAB3A ASF1B TLR4 SLC25A10 TNFSF13 LILRB1 GADD45B FAM111B CRACR2B DLL1 SREBF1 ACSL1 VWA5A DENND5A THBS1 PRR22 WNT2B RNF207 HS3ST2 STAG3 MAD2L1 ACKR3 ZMYND15 KCNMA1 ERN1 NLRC5 CSF3R HPSE MYZAP SNCAIP LPAR5 ACOT7
